Source: Rummagene, which extracts columns of genes from supplementary tables. Genes are given as human symbols even where the study used another organism, and not in the table's order.

Genes (5): CYP1B1, CYP3A5, CYP2C9, CYP3A4, CYP2D6
Column: MEHD-23-18370.nxml--Enzyme_P450
Caption: A plethora of xenobiotic substrates medically important are metabolized (**Table 1**)  The gastrointestinal P450 sitesCYP1B1CYP2C8-10CYP2C9CYP2D6CYP3A4CYP3A5

Paper: PMC3747728
